Paper: PMC9124206 (part 2 of 4)
Gene lists read by software from the paper's tables and supplementary files (Rummagene). Names were converted to human gene symbols, whatever the organism studied; row order is not kept.

Column: 41419_2022_4940_MOESM6_ESM.xlsx-DE_PHFTv_sNCT-ID
Caption: Dataset 3
Genes (2455): A4GALT, AADAT, ABCA1, ABCA13, ABCA4, ABCA5, ABCB7, ABCB9, ABCC2, ABCC3, ABCD1, ABCF1, ABHD12, ABHD14A, ABHD14B, ABHD15, ABHD16B, ABHD17C, ABHD4, ACACB, ACADM, ACAT2, ACER3, ACO1, ACO2, ACOT12, ACP5, ACP7, ACSS2, ACTMAP, ACTR3B, ACVR2B, ADAM32, ADAMTS1, ADAMTS10, ADAMTS14, ADAMTS15, ADAMTS3, ADAMTS7, ADAMTSL4, ADCY3, ADCY5, ADCY6, ADCY7, ADD3, ADGRB1, ADGRF1, ADGRF4, ADGRG2, ADHFE1, ADM2, ADORA1, ADORA2A, ADPRH, ADRB2, AFF1, AGL, AGMAT, AGPAT1, AHRR, AHSA1, AIFM2, AJM1, AK3, AK5, AK9, AKAP9, AKIRIN1, AKNA, AKR1E2, AKR7A2, AKT3, ALDH1A3, ALDH3B1, ALDH4A1, ALG14, ALKBH7, ALMS1, ALPG, ALPK1, ALS2CL, AMOT, AMT, ANAPC13, ANGPTL4, ANK2, ANK3, ANKIB1, ANKRA2, ANKRD1, ANKRD12, ANKRD18B, ANKRD26, ANKRD29, ANKRD37, ANKRD52, ANKRD6, ANKRD61, ANKS1B, ANLN, ANO10, ANO5, ANO6, ANO9, AOX1, AP1M2, AP3B2, AP3D1, AP3S1, AP3S2, AP4S1, APAF1, APOBEC3B, APOC1, APOE, APOL1, APOL3, APOLD1, APOOL, APPL2, ARAP2, ARB2A, ARFRP1, ARHGAP26, ARHGAP29, ARHGDIB, ARHGEF10, ARHGEF10L, ARHGEF12, ARHGEF18, ARHGEF26, ARHGEF35, ARHGEF39, ARHGEF40, ARHGEF5, ARHGEF6, ARHGEF9, ARID1A, ARID2, ARID3B, ARID5B, ARL10, ARL15, ARL6IP5, ARL8B, ARMC9, ARMCX2, ARMCX6, ARRB1, ARRB2, ARRDC2, ARSI, ARSJ, ASAP2, ASB2, ASB4, ASCC1, ASF1B, ASGR1, ASMTL, ASPHD2, ATAT1, ATG2A, ATP11C, ATP2A1, ATP2B1, ATP2B4, ATP6V1C1, ATP6V1E1, ATP6V1F, ATP8B1, ATP9A, ATXN1, AUNIP, AURKAIP1, AVIL, AXL, B3GALNT1, B3GALT4, B3GLCT, B3GNT2, B3GNT7, B4GALNT1, B4GALNT3, BABAM2, BAIAP3, BARX1, BATF3, BBIP1, BBOF1, BBS5, BCAS4, BCAT1, BCKDHB, BCL2L1, BCL2L2, BCL7A, BCL9, BCLAF3, BCOR, BEND6, BEX2, BEX3, BHLHE40, BICD2, BIN1, BIRC3, BIRC7, BLOC1S5, BLOC1S6, BMAL2, BMP2, BMP5, BMPR2, BOLA3, BORCS7, BRCC3, BRME1, BRPF1, BRSK1, BRWD3, BSN, BTBD2, BTBD9, BTN2A1, BUD23, C10orf90, C12orf56, C12orf57, C12orf75, C14orf132, C14orf93, C17orf67, C1GALT1, C1QTNF1, C1QTNF12, C1QTNF6, C1RL, C1orf115, C1orf56, C21orf58, C22orf23, C2CD4C, C2CD4D, C2orf72, C2orf81, C4orf33, C6orf47, C7orf57, C9orf78, CA11, CA5B, CA8, CAB39L, CACNA1D, CACNA1G, CACNA1H, CACNG6, CACNG7, CACNG8, CADM1, CADPS2, CALB2, CALD1, CAMK2A, CAMK2N2, CAMLG, CAPN11, CAPN7, CARF, CARMIL1, CARMIL2, CARNMT1, CARS2, CASK, CASP1, CASP6, CATSPER1, CBFA2T2, CBFB, CBLN2, CBR4, CBS, CBY1, CCDC107, CCDC112, CCDC136, CCDC186, CCDC191, CCDC28B, CCDC32, CCDC40, CCDC47, CCDC6, CCDC61, CCDC68, CCDC7, CCDC74B, CCDC78, CCDC88A, CCDC89, CCHCR1, CCL2, CCL5, CCM2, CCN5, CCND1, CCND2, CCNE1, CCNF, CCNO, CCNP, CCP110, CCSAP, CD164, CD27, CD2AP, CD40, CD46, CD58, CD68, CD69, CD74, CD83, CD99L2, CDADC1, CDC14B, CDC42BPA, CDC42EP1, CDC45, CDCA7, CDH15, CDH18, CDH2, CDHR3, CDIPT, CDK4, CDK5R1, CDK5R2, CDK5RAP2, CDK6, CDKL2, CDKL5, CDKN1A, CDON, CDT1, CDX2, CEACAM1, CEBPB, CEBPD, CELSR2, CELSR3, CEMIP, CEMIP2, CENPB, CENPE, CENPF, CENPP, CENPV, CEP126, CEP162, CEP170B, CEP290, CEP72, CES1, CFAP36, CFAP418, CFAP54, CFAP68, CFB, CFD, CGGBP1, CGREF1, CHCHD10, CHCHD3, CHD1L, CHD6, CHGB, CHMP7, CHRNA10, CHRNA7, CHRNB2, CHST11, CHST14, CHST3, CILK1, CIMAP1B, CIRSR, CITED2, CKMT2, CLCN4, CLDN10, CLDN11, CLDN15, CLDN23, CLDN3, CLDN6, CLDN9, CLIC4, CLNS1A, CLOCK, CLTB, CLU, CLVS2, CMBL, CMSS1, CMTM4, CMTM6, CNBP, CNIH3, CNN1, CNOT6L, CNOT9, CNTNAP3B, COA5, COL12A1, COL13A1, COL16A1, COL1A1, COL21A1, COL4A1, COL4A5, COL6A1, COL6A3, COL7A1, COLGALT1, COQ2, COQ3, COQ7, COQ8A, CORO1A, CORO2B, CORO6, COX19, CP, CPA4, CPEB3, CPLANE2, CPLX1, CPM, CPT1A, CRABP2, CREB3L3, CREBL2, CREG1, CRPPA, CRYBG3, CRYGS, CSE1L, CSGALNACT2, CSPG4, CSRNP1, CST1, CSTPP1, CTAGE4, CTBP2, CTDNEP1, CTF1, CTSF, CTSH, CTSL, CTSO, CTSS, CTSV, CUBN, CUL5, CUX2, CX3CL1, CXCL16, CXCL2, CXCL3, CXCL5, CXCL8, CXXC5, CYB5A, CYB5R4, CYCS, CYGB, CYLD, CYP26B1, CYP4V2, CYP51A1, CYREN, CYS1, CYTH1, CYTH4, DAB2IP, DAGLA, DALRD3, DARS1, DAW1, DBP, DCAF5, DCBLD2, DCHS1, DCP1B, DCUN1D2, DDT, DDX19A, DDX60, DDX60L, DEDD2, DENND11, DERA, DESI1, DESI2, DFFA, DGKA, DGKE, DHCR24, DHRS7, DHTKD1, DIAPH2, DISP2, DKK3, DLG1, DLG5, DLGAP1, DLL1, DLL4, DLX1, DLX2, DMAC1, DMD, DMKN, DNAAF3, DNAH17, DNAJA4, DNAJC10, DNAJC18, DNAJC5, DNER, DNTTIP1, DOCK10, DOCK11, DOCK5, DOCK9, DPF1, DPH1, DPH2, DPH3, DRAM1, DRC9, DRD2, DSC2, DSCC1, DSEL, DSP, DTD1, DTWD2, DTX2, DTX3, DTX3L, DUSP15, DUSP18, DUSP3, DUSP6, DUSP7, DUSP9, DYNC2I2, DYNLT4, DYRK1B, E2F1, E2F8, EAPP, EBI3, EBNA1BP2, ECE2, ECHDC2, ECI1, ECPAS, EDEM1, EDN1, EEA1, EFCAB14, EFEMP1, EFHD1, EFNA1, EFNB1, EFR3B, EGFL7, EGFR, EGLN3, EGR3, EHBP1, EHD2, EID2B, EID3, EIF2B2, EIF3F, EIF4A1, EIF4G1, EIF4G3, EIF5B, ELFN1, ELL, ELMO2, ELOA, ELOVL2, ELOVL5, ELOVL6, ELOVL7, EMB, EME1, EME2, EN2, ENAH, ENC1, ENDOD1, ENKD1, ENTPD6, ENTPD7, ENTPD8, ENTR1, EOGT, EOLA1, EOLA2, EPAS1, EPB41L5, EPCAM, EPHA2, EPHB3, EPHX2, EPM2A, EPN1, EPN2, EPN3, EPPK1, EPS8L1, ERAP1, ERAP2, ERC1, ERCC6, EREG, ERF, ERI1, ERI2, ERICH6, ERN1, ESAM, ETNK2, ETV4, EVI5, EVI5L, EXO1, EXOC6, EXOC6B, EXOG, EXOSC5, EXOSC7, EXPH5, EZH1, F8, FAABTP, FADS2, FADS3, FAF2, FAHD1, FAM107B, FAM110A, FAM114A2, FAM117A, FAM151B, FAM161B, FAM168A, FAM171A1, FAM174A, FAM174B, FAM174C, FAM216A, FAM222A, FAM234A, FAM32A, FAM50A, FAM53A, FAM53B, FAM53C, FAM89A, FAM8A1, FANCE, FARS2, FAS, FASN, FBL, FBLIM1, FBLL1, FBXL15, FBXL17, FBXL20, FBXO27, FBXO36, FBXO42, FBXO43, FBXO45, FBXO6, FBXW4, FBXW7, FCHO1, FCHSD2, FERMT1, FEZ1, FFAR4, FGD6, FGF11, FGFBP3, FGFR2, FGFR4, FGFRL1, FGGY, FHIP1A, FHOD3, FIBCD1, FIBP, FICD, FIG4, FIS1, FKBP5, FKBP8, FKRP, FLNC, FLOT1, FLVCR2, FLYWCH2, FMNL3, FMR1, FN1, FNDC10, FOXC1, FOXD1, FOXN3, FOXO1, FOXO3, FOXO4, FOXP4, FOXRED2, FRK, FRMD3, FRRS1, FST, FSTL1, FTH1, FTL, FUZ, FYCO1, FZD1, FZD9, G0S2, G3BP2, G6PC3, GAA, GAB2, GABBR1, GABPB2, GAD1, GADD45G, GAL3ST4, GALK1, GALNT6, GALNT9, GANAB, GAPDHS, GAREM1, GAS6, GASK1B, GATA6, GATB, GBA1, GBP3, GBP4, GCA, GCAT, GCC1, GCC2, GCDH, GCH1, GCLC, GCLM, GCNT2, GCNT4, GCSAM, GDA, GDAP1, GDAP2, GDPD5, GEMIN2, GEMIN5, GET1, GET4, GFPT2, GGN, GGT5, GID8, GIPC3, GJA3, GK5, GLB1L, GLB1L2, GLCE, GLDC, GLI1, GLIPR2, GLIS1, GLMP, GLRX5, GLS2, GMCL1, GMEB1, GNA13, GNAO1, GNAQ, GNAZ, GNB1L, GNPDA1, GNPTAB, GOLGA1, GOLGA4, GOLGA8H, GOLGB1, GOLIM4, GORAB, GPAA1, GPAM, GPANK1, GPATCH11, GPATCH4, GPC2, GPC4, GPER1, GPR137C, GPR155, GPR3, GPR39, GPR63, GPR75, GPRASP2, GPRC5B, GPRC5C, GPRIN1, GPSM3, GRAMD1C, GRAMD2B, GREB1L, GRIK2, GRIN1, GRIN2D, GRK1, GRPEL2, GSDMB, GSKIP, GSTO2, GTF2E2, GTF2F1, GTF2H3, GTPBP8, GUCD1, GUCY1A2, GUK1, GXYLT2, GZF1, H1-10, H2AC6, H2AJ, H2AZ1, H2BC11, H2BC15, H2BC21, H2BC5, HABP4, HAP1, HAPLN3, HAS2, HAS3, HAUS4, HAUS8, HCN2, HDAC1, HDAC11, HDDC3, HDGF, HDLBP, HEATR5A, HECA, HECTD2, HELZ2, HENMT1, HERC3, HERC5, HEXB, HEXIM1, HEXIM2, HGF, HGH1, HGSNAT, HHEX, HHIPL2, HIC1, HID1, HINT2, HIP1, HIPK1, HIPK2, HIVEP2, HIVEP3, HK2, HLA-B, HLA-F, HMGCS1, HMGN1, HMGN5, HMX2, HNRNPH1, HOMER2, HOMER3, HOXA2, HOXB13, HOXC8, HPDL, HS6ST1, HSD17B1, HSD17B11, HSD17B8, HSD3B7, HSDL2, HSPA12A, HSPB1, HSPG2, HTATIP2, HTR7, ICA1L, ICAM1, ICAM4, ICAM5, IDE, IDUA, IER5L, IFI44, IFIH1, IFITM10, IFNAR1, IFNAR2, IFNE, IFT27, IFT46, IFT70A, IGFBP4, IGFBP7, IGFBPL1, IGSF3, IGSF8, IGSF9B, IKBKE, IKZF4, IL11, IL15, IL15RA, IL17RB, IL17RC, IL17RE, IL18BP, IL18R1, IL1R1, IL20RB, IL22RA1, IL32, IL4I1, IL4R, IL6R, IL7, ILKAP, IMPDH2, INCA1, INHBA, INO80D, INPP4B, INPP5K, INSR, INTS1, INTS5, INTS6L, INTS8, INTS9, IPMK, IQCE, IQCJ-SCHIP1, IRAK4, IRF1, IRF5, IRX3, IRX5, ISG20L2, ITGA10, ITGA2, ITGA5, ITGAE, ITGAM, ITGAV, ITGB3, ITGB4, ITGB8, ITPR2, IWS1, JAKMIP3, JAZF1, JDP2, JOSD1, JRKL, JUN, KANSL3, KATNB1, KBTBD4, KCNA7, KCNC4, KCND1, KCNIP3, KCNJ14, KCNK15, KCNK3, KCTD2, KCTD5, KCTD9, KDF1, KDM1B, KDM5A, KDM6B, KDM7A, KDM8, KHDC1, KIAA0319, KIAA0513, KIAA0825, KIAA0930, KIAA1217, KIAA1671, KIF13A, KIF16B, KIF2C, KIF3A, KIF3B, KIF3C, KIF9, KIRREL2, KITLG, KLC2, KLF10, KLF11, KLF12, KLF2, KLF7, KLF9, KLHDC3, KLHDC8B, KLHDC9, KLHL3, KLHL35, KLHL5, KLHL8, KLRG1, KMT5B, KNDC1, KNTC1, KRABD4, KRAS, KREMEN2, KRT19, KRT75, KRT81, KRT86, KSR1, KTN1, KYAT1, L1CAM, LACC1, LAMA4, LAMA5, LAMC2, LAMP3, LAMTOR1, LAMTOR2, LANCL1, LAPTM4B, LAPTM5, LARGE1, LARP4B, LATS2, LBH, LBX2, LCN2, LCTL, LDAF1, LDB1, LDLRAP1, LEF1, LENG9, LEPR, LGALSL, LHFPL6, LIMS1, LIPA, LIPG, LIPH, LITAF, LLGL2, LMAN1, LMBRD2, LMNB2, LMTK3, LMX1B, LNP1, LNPEP, LONP1, LONRF1, LONRF2, LOX, LOXL1, LOXL3, LPAR3, LPAR6, LPCAT1, LPCAT2, LPGAT1, LPIN3, LRBA, LRFN5, LRP1, LRP12, LRP4, LRP8, LRRC1, LRRC15, LRRC3, LRRC57, LRRC58, LRRC61, LRRC8B, LRRC8C, LRRCC1, LRRK1, LRRN3, LRTOMT, LSAMP, LSM10, LSR, LTBP1, LY6K, LY75, LYN, LYRM1, LYSMD1, MACF1, MACROD1, MAD2L1, MAEA, MAF1, MAGI2, MAK16, MANEA, MAP10, MAP1A, MAP2, MAP3K10, MAP3K12, MAP3K21, MAP3K8, MAP4K4, MAP9, MAPK6, MAPK8IP1, MAPK8IP2, MAPK9, MAPKAPK2, MAPKAPK3, MAST3, MATCAP2, MATN1, MB, MBLAC1, MBOAT1, MBOAT2, MCAM, MCFD2, MCMDC2, MCOLN2, MCUR1, MDFIC, MDGA1, MDK, ME1, ME2, MEAF6, MED11, MED12L, MED30, MED31, MEF2A, MEF2C, MEGF9, MEIS3, MELTF, MESD, MEST, METRNL, METTL15, METTL21A, METTL25, MEX3B, MFAP2, MFAP3, MFAP3L, MFSD2A, MFSD6, MGAT5, MGAT5B, MGLL, MGMT, MICA, MICAL2, MICU3, MID2, MIDEAS, MIEF2, MIF4GD, MIGA1, MIMS2, MINDY2, MIPOL1, MISO1, MKNK2, MKRN1, MLKL, MLPH, MLXIPL, MMD, MMP15, MMP24, MMP25, MMP7, MOB1A, MOB3C, MOCOS, MOK, MORC4, MORF4L1, MOSPD1, MOSPD2, MPDZ, MPND, MPP2, MPV17L, MPZL1, MR1, MRAS, MRM1, MRNIP, MRPL1, MRPL11, MRPL15, MRPL37, MRPL4, MRPL48, MRPL49, MRPL52, MRPL58, MRPS12, MRPS15, MRPS18B, MRPS2, MRPS23, MRPS34, MSMO1, MST1, MT1A, MT1E, MT1M, MT1X, MTCL3, MTF1, MTMR1, MTMR10, MTMR11, MTR, MTRF1L, MTSS2, MUC12, MUC3A, MX1, MXD1, MXRA5, MXRA7, MXRA8, MYCBP, MYCBPAP, MYH14, MYH15, MYL9, MYO5A, MYO6, MYORG, MYOZ3, MYPN, N4BP2, N4BP3, NAALAD2, NAB1, NABP1, NACAD, NACC1, NALF2, NAP1L2, NATD1, NAV1, NAV2, NBL1, NBPF15, NBPF3, NBPF9, NCLN, NCOA2, NCOA4, NCOR2, NCR3LG1, NDC1, NDRG4, NDUFA7, NDUFB6, NDUFB8, NEBL, NECAB1, NECTIN1, NEIL1, NEIL3, NEK3, NEK7, NEK9, NEU4, NF2, NFE2L3, NFKB2, NFKBIA, NFXL1, NFYA, NHLRC1, NHLRC2, NHLRC3, NHS, NIBAN1, NICN1, NIN, NIPA1, NIPAL2, NIPAL3, NIPSNAP1, NKAIN2, NKIRAS2, NKX6-2, NLE1, NLN, NLRC5, NMD3, NMNAT1, NOB1, NOC3L, NOCT, NOD1, NOG, NOLC1, NOS1AP, NOS3, NOSIP, NOTCH2, NOTCH4, NPEPL1, NPHP1, NPHS1, NPIPA8, NPM3, NPPA, NPR2, NPTX1, NPW, NR1H3, NR4A2, NR5A2, NR6A1, NRAS, NRGN, NRROS, NSF, NSFL1C, NSMCE2, NSRP1, NSUN3, NT5C, NTN1, NTN4, NUAK1, NUDT13, NUDT17, NUDT22, NUDT9, NUP210, NUPR1, NXPE3, OAF, OAS1, OAS2, OAS3, OBSCN, OBSL1, OCEL1, ODF2L, ODR4, OGFR, OGFRL1, OLFML2B, ONECUT2, OPHN1, OPRL1, OPTN, ORAI3, ORC3, OSBPL3, OSBPL6, OSMR, OTUD4, OTX1, OXCT1, OXLD1, OXR1, OXSR1, OXTR, P2RX2, P2RY2, P3H2, P4HA3, P4HTM, PAAF1, PADI1, PADI2, PADI3, PAK1, PALD1, PALLD, PANK3, PANX1, PANX2, PAPLN, PAPSS2, PAQR4, PARD6A, PARL, PARM1, PARP12, PARP14, PARP2, PARP8, PARS2, PAX2, PAX9, PBX4, PCBP4, PCDH7, PCDHA12, PCDHAC2, PCDHB8, PCDHGB1, PCGF3, PCGF5, PCK2, PCLAF, PCMTD1, PCSK1N, PCTP, PCYOX1L, PDE10A, PDE2A, PDE4D, PDE5A, PDE6B, PDE8A, PDGFA, PDGFB, PDGFC, PDK2, PDK3, PDK4, PDLIM5, PDP1, PDX1, PDXP, PDZD4, PDZD7, PELP1, PERP, PFKL, PFN2, PGAM5, PGBD4, PGD, PGM2, PGM2L1, PGM3, PGPEP1, PHB1, PHETA2, PHF11, PHF13, PHF19, PHF5A, PHF7, PHKA2, PHTF1, PICK1, PIGB, PIGK, PIGN, PIGP, PIGV, PIK3AP1, PIK3CD, PIK3IP1, PIK3R3, PIM1, PIR, PITPNM2, PITX3, PKIA, PKIB, PKMYT1, PKP2, PKP3, PLA2R1, PLAAT4, PLCD1, PLCD4, PLCE1, PLCG1, PLCXD1, PLD2, PLEC, PLEK2, PLEKHA3, PLEKHA4, PLEKHA5, PLEKHA7, PLEKHA8, PLEKHB1, PLEKHG1, PLEKHG3, PLEKHJ1, PLIN2, PLIN4, PLLP, PLTP, PLXNA2, PLXNB1, PMEPA1, PML, PMP22, PNPLA3, PNPO, POC1A, POC1B, PODXL, POFUT3, POGLUT3, POLA2, POLD1, POLD4, POLH, POLR2C, POLR2D, POPDC1, POPDC3, POU2F2, PPARG, PPFIA3, PPFIBP2, PPIA, PPIG, PPIH, PPIL1, PPM1D, PPM1F, PPM1K, PPM1N, PPP1CB, PPP1R10, PPP1R11, PPP1R12A, PPP1R15B, PPP1R35, PPP1R37, PPP1R3B, PPP1R9A, PPP2R1A, PPP2R1B, PPP2R2B, PPP2R2C, PPP2R3B, PPP2R3C, PPP3CA, PPP4R2, PPP4R4, PPT1, PRADC1, PRAF2, PRDM4, PRDM8, PRDX2, PRDX4, PRKAA2, PRKAG2, PRKAR1A, PRKAR1B, PROB1, PROCA1, PRPF19, PRPF4, PRPF6, PRPSAP1, PRR5, PRR5L, PRRC2B, PRRC2C, PRRG4, PRSS16, PRSS22, PRSS23, PRSS27, PRTFDC1, PRTG, PRX, PSAT1, PSCA, PSD, PSKH1, PSMF1, PSPH, PTBP2, PTCH1, PTGER2, PTGER4, PTGFRN, PTGR2, PTK2, PTP4A3, PTPMT1, PTPN11, PTPN13, PTPRF, PTPRM, PXDN, PXN, PYCR3, PYGO1, QNG1, QPCT, QPRT, RAB11FIP3, RAB15, RAB17, RAB20, RAB26, RAB27B, RAB30, RAB33A, RAB39A, RAB3B, RAB40B, RABAC1, RABL3, RAC1, RAC2, RAD51B, RALGPS1, RAPGEF3, RAPH1, RASEF, RASGRP3, RASL11A, RASSF1, RASSF8, RAVER2, RB1CC1, RBBP8, RBKS, RBM15B, RBM4, RBM8A, RBP4, RBPMS2, RCAN3, RCC1L, RCHY1, RCN3, RDM1, RDX, RECQL5, RELL1, RELL2, REST, RET, RFC2, RFC3, RFT1, RFX3, RGL3, RGPD8, RGS19, RHCG, RHOQ, RHOU, RHOV, RIGI, RILPL2, RIMS3, RIOK3, RIPK4, RIPPLY2, RMI1, RMI2, RMND5A, RNASEH1, RNASEH2A, RNASEH2C, RNASET2, RND1, RNF10, RNF121, RNF138, RNF141, RNF144B, RNF157, RNF180, RNF208, RNF24, RNF39, RNF6, RNLS, RO60, ROBO1, ROCK2, ROR1, ROR2, RPA2, RPA3, RPIA, RPL11, RPL26L1, RPL28, RPL39, RPP25L, RPS18, RPS6KA2, RPS6KL1, RPUSD1, RPUSD2, RPUSD3, RRM2, RRP1, RSF1, RSRC1, RTCA, RTKN, RTL10, RTL5, RTN2, RTN4R, RTP4, RUNDC3A, RUVBL2, RWDD2B, RWDD3, RXRA, RYR1, S100A10, S100A13, S100A3, S100A4, S1PR2, S1PR3, SAMD11, SAMD13, SAMD14, SAMD15, SAMD8, SAMD9, SAMD9L, SAP30, SARM1, SAT1, SATB2, SATL1, SAYSD1, SBDS, SBF1, SBK1, SBK3, SCAF8, SCAMP5, SCAND1, SCARF1, SCARF2, SCG2, SCG3, SCLT1, SCML2, SCN1B, SCNN1B, SCP2, SCRN1, SCYL3, SDC1, SDC3, SDCBP2, SDHAF3, SDHC, SDR16C5, SEC13, SEC14L2, SEC16B, SEC22A, SEC24D, SELENOM, SEMA3A, SEMA3C, SEMA4D, SEMA4F, SEMA6B, SEMA6C, SEMA7A, SERAC1, SERGEF, SERINC5, SERPINB8, SERPINB9, SERPINH1, SERPINI1, SESTD1, SETD7, SFMBT2, SFRP1, SFXN2, SGCB, SGIP1, SGK1, SGK3, SGTB, SH2B1, SH2B3, SH3BGRL, SH3BP2, SH3D19, SH3KBP1, SH3RF1, SH3RF3, SH3TC1, SHANK2, SHC2, SHISAL1, SHMT1, SHTN1, SIK1, SIM2, SIMC1, SKIC3, SKIDA1, SKIL, SLAIN2, SLC12A7, SLC15A3, SLC15A4, SLC16A14, SLC16A2, SLC16A5, SLC16A6, SLC17A7, SLC18B1, SLC22A31, SLC23A3, SLC25A10, SLC25A15, SLC25A18, SLC25A20, SLC25A24, SLC25A30, SLC25A38, SLC25A4, SLC25A43, SLC25A45, SLC26A2, SLC29A4, SLC2A11, SLC2A12, SLC2A6, SLC30A4, SLC33A2, SLC35E4, SLC35G1, SLC35G2, SLC37A1, SLC37A3, SLC38A4, SLC38A5, SLC38A7, SLC39A10, SLC39A14, SLC39A8, SLC39A9, SLC41A2, SLC41A3, SLC43A2, SLC43A3, SLC44A1, SLC45A1, SLC47A1, SLC4A11, SLC4A3, SLC5A6, SLC6A8, SLC71A1, SLC7A11, SLC9A2, SLC9A3, SLCO4A1, SLCO4C1, SLFN11, SLFN12, SLFN5, SMAD2, SMAD6, SMAGP, SMARCA1, SMARCA5, SMARCD3, SMARCE1, SMIM10, SMO, SMURF1, SNAI1, SNAP25, SNAPC1, SNCB, SNED1, SNN, SNORC, SNPH, SNRNP35, SNTA1, SNX17, SNX27, SNX7, SOCS1, SORBS2, SOWAHC, SOX8, SOX9, SP140L, SP4, SPAG1, SPAST, SPATA24, SPATA6, SPC24, SPDYE2, SPECC1, SPHK1, SPINT1, SPMIP4, SPNS1, SPNS2, SPOCD1, SPOCK1, SPOCK2, SPRING1, SPRY1, SPRY2, SPTBN2, SPTBN4, SPTBN5, SPTSSA, SQLE, SQSTM1, SREK1, SRF, SRGAP2, SRPK1, SRPRA, SRRD, SRRM1, SRXN1, SSBP3, SSR3, ST8SIA4, STAG1, STARD4, STARD5, STARD7, STC1, STK10, STK11IP, STK16, STK32B, STK38, STK4, STMN3, STOX2, STRA6, STRAP, STRN, STX11, STX12, STX1B, STX6, STXBP3, STXBP5, STYK1, STYXL1, SUDS3, SULT2B1, SUMF2, SUOX, SUPT3H, SURF1, SUSD1, SUSD2, SUSD3, SUSD6, SUV39H2, SV2A, SVBP, SVIL, SYAP1, SYN1, SYNE1, SYNE3, SYNGAP1, SYNM, SYP, SYPL1, SYT1, SYT5, SZRD1, TACC1, TACO1, TADA3, TAF1, TAF10, TAF11, TAF12, TAF6, TANC1, TAOK3, TAP1, TAP2, TAS1R3, TAX1BP1, TBC1D1, TBC1D10C, TBC1D19, TBC1D32, TBC1D8B, TBCEL, TBL1XR1, TBX15, TBX6, TCEANC2, TCHH, TCHP, TCTN1, TDRD7, TEAD4, TEC, TECPR2, TEDC2, TEF, TEN1, TENT5B, TERF2, TERT, TET1, TEX22, TFAP2C, TFAP4, TFB2M, TFDP2, TFE3, TFEB, TFPI, TGFA, TGFB2, TGFB3, TGFBR1, TGFBR3, TGIF2, TGM2, THAP10, THBD, THBS3, THEM6, THNSL2, THOC2, THOC5, THOC7, THOP1, THRA, THRAP3, THRB, TIAM1, TIFA, TIGD1, TIGD7, TIPE3, TJP2, TLE4, TLE5, TLK1, TLR2, TLR3, TLR4, TM4SF18, TM6SF2, TM7SF3, TMA7, TMC8, TMCO4, TMEM107, TMEM109, TMEM123, TMEM127, TMEM129, TMEM132A, TMEM139, TMEM140, TMEM141, TMEM143, TMEM145, TMEM151A, TMEM158, TMEM160, TMEM164, TMEM167A, TMEM167B, TMEM170B, TMEM181, TMEM184A, TMEM198, TMEM216, TMEM230, TMEM260, TMEM267, TMEM278, TMEM43, TMEM45A, TMEM47, TMEM62, TMEM63B, TMEM64, TMEM65, TMEM79, TMEM81, TMEM8B, TMF1, TMOD1, TMOD2, TMPRSS2, TMSB15B, TMTC2, TNFAIP2, TNFAIP3, TNFRSF10B, TNFRSF11A, TNFRSF9, TNFSF10, TNIK, TNIP1, TNK2, TNKS, TNNT1, TNPO2, TOB2, TOMM22, TOMM5, TONSL, TOR2A, TOR4A, TP53I11, TP53I3, TP53INP1, TP53INP2, TPK1, TPM1, TPM2, TPM4, TPPP3, TPSG1, TPST1, TPST2, TRABD2A, TRAF1, TRAF7, TRAK1, TRANK1, TRAPPC1, TRAPPC12, TRAPPC2, TRAPPC6A, TREX1, TRHDE, TRIB3, TRIM16, TRIM36, TRIM46, TRIM59, TRIM65, TRIM66, TRIP11, TRIP6, TRMT11, TRNP1, TRPM8, TRPV3, TSC22D1, TSKU, TSPAN13, TSPAN18, TSPAN31, TSPAN33, TSPYL1, TSPYL5, TSSK6, TST, TTC13, TTC21A, TTC23, TTC39A, TTC39B, TTC39C, TTC7B, TTC9B, TTL, TTLL12, TTLL5, TTLL7, TTYH2, TUBB2A, TUBB2B, TUBD1, TUBGCP5, TUFT1, TULP4, TUSC1, TUT1, TUT7, TVP23B, TVP23C, TWF1, TXNDC11, TXNIP, UBA7, UBAC1, UBALD2, UBE2D2, UBE3A, UBE3D, UBE4A, UBL7, UBXN1, UBXN4, UCN2, UGCG, UGDH, UGT8, UHMK1, UHRF2, ULBP2, ULBP3, UMPS, UNC119, UNC13A, UNC13B, UNC5B, UNKL, UPF3A, UPK3B, UQCC1, UQCC5, UQCC6, USE1, USF1, USF3, USP11, USP18, USP2, USP25, USP3, USP40, USP51, USP7, USP8, VAMP5, VASH1, VASN, VAX1, VCPKMT, VDR, VEZT, VGF, VOPP1, VPS13C, VPS13D, VPS25, VPS37B, VPS4B, VPS50, VRK2, VSTM1, VSTM2L, VWA7, VXN, WARS2, WASHC2A, WASHC2C, WBP2, WDFY1, WDFY3, WDR18, WDR41, WDR45, WDR54, WDR74, WDR76, WDR90, WDR91, WFDC3, WFIKKN1, WIPI1, WIPI2, WNK1, WNK2, WNK4, WNT5A, WNT7B, WNT9A, WWC1, WWC2, XAF1, XKR7, YIPF6, YPEL2, YRDC, YY1, ZBED6, ZBED8, ZBTB12, ZBTB26, ZBTB41, ZBTB47, ZBTB5, ZC3H12C, ZC3H13, ZC3H6, ZC3H7A, ZCCHC10, ZCCHC24, ZCCHC3, ZCWPW1, ZDHHC11, ZDHHC16, ZDHHC17, ZDHHC2, ZDHHC21, ZDHHC22, ZDHHC23, ZDHHC5, ZDHHC7, ZFHX2, ZFP37, ZFP91, ZFPM1, ZFPM2, ZFYVE16, ZFYVE27, ZFYVE9, ZG16B, ZHX1, ZKSCAN2, ZKSCAN3, ZMYM3, ZMYND12, ZNF101, ZNF106, ZNF117, ZNF17, ZNF214, ZNF22, ZNF227, ZNF232, ZNF233, ZNF235, ZNF236, ZNF24, ZNF25, ZNF256, ZNF268, ZNF275, ZNF318, ZNF324B, ZNF34, ZNF345, ZNF35, ZNF358, ZNF418, ZNF425, ZNF467, ZNF487, ZNF488, ZNF512, ZNF512B, ZNF530, ZNF544, ZNF551, ZNF555, ZNF579, ZNF581, ZNF594, ZNF599, ZNF616, ZNF619, ZNF638, ZNF641, ZNF658, ZNF681, ZNF688, ZNF70, ZNF704, ZNF717, ZNF726, ZNF749, ZNF768, ZNF785, ZNF792, ZNF827, ZNF844, ZNF853, ZNF865, ZNF880, ZNF891, ZNF93, ZNHIT2, ZRANB1, ZSCAN29, ZSCAN31, ZW10, ZWILCH

Column: 41419_2022_4940_MOESM6_ESM.xlsx-TGFβ-activated_poised_genes-DRD2
Caption: Dataset 3
Genes (89): ABAT, ADAMTS7, ALPL, ANK2, ARHGAP22, ATP2A3, BGN, CA12, CALD1, CLSTN3, COL4A1, COL5A1, CPM, CRLF1, DNAJC6, DNM3, DRAXIN, DSG2, EFNA2, EPHA4, EYA2, FERMT1, FOXN3, FSTL1, GFPT2, GNAS, GPC4, GPX7, GRID1, HS3ST6, HSPA12A, IGFBP7, INPP4B, IQGAP2, ISM2, ITGA11, JAM3, KCNA7, LBH, LEPR, LIMS2, LOXL4, LRRC15, LRRN2, MAST4, MT1F, NEDD9, NFASC, NIBAN1, NPTXR, OLFM2, P2RY2, PALLD, PAPLN, PAPPA, PARM1, PCDHB8, PDE2A, PID1, PIK3AP1, PIK3CD, PKP1, PRR5L, RAB39B, RAB3B, RAP1GAP, RND1, ROBO3, RPS6KA2, RRAD, SERPINE2, SGK1, SHANK2, SLC6A17, SORCS2, SPTB, SRPX, SULF2, THBS1, TJP1, TMEM181, TMEM59L, TNFRSF11B, TSPAN12, UNC5B, VGLL3, WNT3, YPEL2, ZDBF2

Column: 41419_2022_4940_MOESM6_ESM.xlsx-broad_H3K4me3-Linked_Genes-siNC
Caption: Dataset 3
Genes (633): ABHD2, ACBD5, ACTB, ACTG1, ACTN4, ACTR3, ADGRB2, ADM, ADORA2B, ADRB2, ADRM1, AFAP1, AHNAK, AHR, AJUBA, AKAP12, AKIRIN2, ALDOA, ALKBH5, AMD1, ANGPTL4, ANKRD13B, ANKRD28, ANKRD34A, ANLN, ANP32A, ANPEP, ANTXR2, ANXA2, ANXA2R, AOPEP, AP2B1, APBB2, APP, ARF6, ARHGAP11B, ARHGAP21, ARHGAP29, ARHGAP4, ARID1B, ARL4C, ARRDC3, ARSJ, ASPH, ATOSA, ATP1A1, ATP2A2, BAG3, BAIAP2, BCL2A1, BCL2L1, BCL3, BCL6, BCL9L, BCOR, BCORL1, BHLHE40, BIRC3, BMI1, BMP5, BMP6, BORCS6, BRD2, BRI3, BSG, BTG1, BZW1, C12orf57, CABLES1, CALM2, CAPN2, CASP8, CASZ1, CAV1, CBX3, CCDC106, CCDC47, CCDC85B, CCN1, CCNL1, CD44, CD59, CDC37, CDC42EP3, CDC42EP4, CDK13, CDK17, CDK2AP2, CDK6, CDKN1B, CDKN2C, CEBPB, CFL1, CHD2, CHD3, CIB1, CKS2, CLDN1, CLEC2B, CNBP, COL18A1, COMMD3-BMI1, COPS5, CPEB2, CPEB4, CPT1A, CREBZF, CRIM1, CRIP1, CSF1, CSNK1A1, CSNK1E, CTBP2, CTDSP1, CYP1B1, DALRD3, DAXX, DDX3X, DDX5, DEPP1, DKK1, DNAJB11, DNAJC14, DNMBP, DRD1, DST, DUSP1, DUSP5, DVL1, DYRK1A, EEF1A1, EEIG1, EEPD1, EGFR, EHD1, EID3, EIF4A2, EIF4G2, EIF5A, ELK3, ELL2, ELOVL2, ENO1, EP300, EPAS1, EPB41L4B, EPHA2, EPOR, ERRFI1, ETS1, ETS2, EXOC8, EXT1, EZR, F2RL1, FAAP100, FAM120C, FAM43A, FAM89B, FAT1, FBXO32, FDFT1, FEM1B, FGD6, FHL2, FIGN, FKBP2, FNDC3B, FOSL1, FOSL2, FOXA2, FOXC2, FOXD1, FOXL1, FOXO3, FOXQ1, FSCN1, FUS, FZD7, G6PD, GAPDH, GATA2, GATA4, GATA5, GBA2, GBX2, GCNT2, GGPS1, GIT1, GJC1, GLIS2, GNA11, GPBP1, GPR39, GPRC5A, GRK5, GSE1, GTF2I, GTPBP3, GULP1, H1-4, H2AC13, H2AC14, H2AC18, H2AC19, H2AC4, H2AC6, H2AC7, H2AZ1, H3C10, H3C2, H3C4, HADHB, HAPSTR1, HCFC1R1, HDGF, HERC4, HES1, HES7, HEXIM1, HIVEP1, HMGA2, HNRNPA1, HNRNPA2B1, HNRNPD, HNRNPF, HNRNPH1, HNRNPH3, HNRNPL, HNRNPU, HNRNPUL1, HOXB2, HOXB3, HOXB6, HOXB8, HOXC11, HOXC9, HPCAL1, HSP90AA1, HSP90AB1, HSPA1A, HSPA1B, HSPA5, HSPA8, HSPG2, HUWE1, HYLS1, ID2, ID3, IER2, IER5, IER5L, IFFO2, IGF2BP1, IGF2BP2, IGF2BP3, ILK, INF2, ING1, ING2, INO80B, IRF2BP2, IRF2BPL, IRS1, ITGA2, ITGA3, ITGB1, ITPR3, ITPRID2, ITPRIP, JADE1, JADE2, JAG1, JMJD1C, JMJD8, JOSD1, JUN, KCNMA1, KCTD1, KCTD2, KDM5B, KHDC4, KLF10, KLF16, KLF4, KLF6, KLF7, KLHL14, KPNB1, KRR1, KRT19, KTN1, LAMA5, LGR4, LIG4, LIMD1, LIPG, LMNA, LMO4, LRIG3, LRP11, LRP5, LRRFIP1, LZTS2, MAFG, MAFK, MALL, MAML3, MAP2K3, MAP3K8, MAPK6, MAT2A, MAT2B, MBD6, MBNL1, MBNL2, MBP, MCL1, MEPCE, MGAT5B, MICALL2, MICB, MID1, MIDN, MIER1, MLLT11, MLPH, MORF4L1, MORF4L2, MRPS6, MSL2, MTM1, MUS81, MXI1, MYADM, MYBL1, MYC, MYEOV, MYH9, MYO18A, MYOF, MYPN, NABP1, NAGS, NAMPT, NAP1L4, NCEH1, NCOR1, NDUFB10, NEDD4, NFAT5, NFE2L1, NFE2L2, NFE2L3, NFIL3, NFKBIA, NOP58, NPAS2, NPM1, NQO1, NR3C1, NRARP, NRG2, NRP1, NT5E, NTSR1, NUAK2, NUFIP2, OAZ1, OCLN, OGA, PABPC1, PARD6B, PAWR, PAX2, PCDH7, PCF11, PCGF1, PDE4A, PDE5A, PDGFB, PDZD8, PEAR1, PFKP, PFN1, PFN2, PICALM, PIM3, PITX1, PKM, PLAU, PLEC, PLEKHG3, PLK2, PLXND1, PMEPA1, PPARG, PPP1R10, PPP1R13L, PPP1R14A, PPP1R14B, PPP1R15A, PPP1R15B, PPP1R18, PRAG1, PRDM16, PRDX1, PRMT1, PRSS23, PSMB2, PSMB7, PSMC4, PTBP1, PTEN, PTGER4, PTGES3, PTK2, PTMA, PTP4A2, PTPN14, PTPRK, PTTG1IP, PURA, PXN, PYGB, QKI, RABGGTB, RACK1, RAP2C, RARA, RASA3, RASAL2, RBFOX2, RBM15, RBM4, RCC1, RFFL, RGMB, RGS12, RGS20, RHOF, RIPK4, RNF145, RNF44, RNPEPL1, RPL10, RPL17-C18orf32, RPL23A, RPL27A, RPL3, RPL35A, RPL4, RPL7, RPL8, RPLP0, RPRD2, RPS16, RPS18, RPS2, RPS3, RPS4X, RPS9, RRS1, RTN4, RUNX1, RUSC1, S100A10, S100A16, SATB2, SBNO2, SDC4, SEC14L1, SEMA3A, SEMA3C, SEMA4B, SERPINE1, SESN2, SETD5, SF3A2, SFPQ, SH2B3, SH3RF2, SHB, SHC1, SHH, SIN3A, SKI, SLC12A7, SLC16A3, SLC1A5, SLC25A22, SLC35F3, SLC38A1, SLC38A2, SLC3A2, SLC4A2, SLC4A7, SLC5A3, SLC6A6, SLC7A11, SLC7A5, SLCO4A1, SLK, SMAD3, SMAD7, SMC4, SMTN, SMURF1, SNX1, SNX5, SOCS2, SOCS3, SOCS6, SOX4, SOX9, SP1, SP3, SPAG4, SPATS2L, SPESP1, SPINT2, SPRY1, SPRY2, SPRY4, SRSF1, SRSF2, SRSF3, SSH1, SSPN, STAG2, STAMBPL1, STAT5B, STC2, STIM2, STK17B, STPG1, STUB1, STX1A, SYNJ2, TAF1D, TBC1D8, TBCCD1, TBX1, TCF7L2, TFPI, TGFB2, TGFBR3L, TGIF1, TIPARP, TLCD1, TLE3, TM4SF1, TMBIM6, TMEM51, TMUB1, TNFAIP2, TNFRSF1A, TNFRSF21, TNRC18, TNS3, TOGARAM1, TPM1, TRA2B, TRAF7, TRIB2, TRIM6, TRIM6-TRIM34, TRIO, TRIP10, TRPS1, TSC22D2, TSPAN5, TUBA1C, TUBB, TUBB3, U2AF2, UACA, UBC, UBE2C, UBE2D3, UBE2E1, UBE2H, UBE2M, UBTF, UGCG, UGDH, USP12, USP7, VASP, VCL, VCPIP1, VEGFA, VEGFC, VGLL4, VIM, VMP1, VPS37B, WDR26, WDR83, WEE1, WNK1, WNT5B, WWTR1, YWHAQ, YWHAZ, ZBTB10, ZBTB7A, ZC3H12A, ZC3H4, ZC3HAV1, ZCCHC2, ZFAND2A, ZFAND3, ZFAND5, ZFHX3, ZFP36, ZFP36L1, ZFP36L2, ZFTRAF1, ZFX, ZFYVE28, ZIC2, ZIC5, ZNF217, ZNF281, ZNF292, ZNF365, ZNF569, ZNF580, ZNF581, ZNF608, ZNRD2, ZXDB
